Source: Rummagene, which extracts columns of genes from supplementary tables. Genes are given as human symbols even where the study used another organism, and not in the table's order.

Genes (7): CTXN2 EXOC5 INO80B NPIPA2 PCMTD1 RNF135 ZMYM6
Column: pone.0165870.s010.doc-3-gene_name
Caption: top ten regions, many population-specific variants were classified as eQTL with FDR < 0.05 (**S1 Table**)  Summary of the number of eQTL that passed FDR <0.05.(DOC)  Click here for additional data file

Paper: PMC5167553
